Paper: PMC12721125 (part 149 of 164)
Source: Rummagene, which extracts columns of genes from supplementary tables. Genes are given as human symbols even where the study used another organism, and not in the table's order.

Column: peerj-13-20467-s006.xlsx-c5_go_v2023_2_Hs_symbols-Unnamed_1135
Genes (96): WDR82, ZNF443, SPIB, TRAF6, PLK3, SURF1, STK11, PYHIN1, PPP1R8, TBC1D3L, SIRT1, RHBDL2, SNCA, NANOS1, QRFP, THY1, SMAD5, STRA8, NPAS1, PTDSS1, OR2A4, TSC1, SPIDR, P2RX5, PIK3CB, S100A9, ZDHHC17, PHB2, ST18, PRLR, RFFL, VPS52, PAX6, PROM2, ZEB1, P2RY6, SEC16A, RAB6C, S100B, ZBTB22, SCYGR5, NUCLEOLIN, MVD, UBE2C, POLR1H, SLC25A12, PSME3, TUSC2, UBIAD1, TRIM6, SDHAF2, PARP1, NEK7, RTN4R, PML, THBS4, PENK, TJP1, TMEM109, OXA1L, TIMP2, UBAP1, SNAP23, NR4A3, PAK6, OTX2, SLC6A2, SORL1, PICALM, ZBTB16, TFAP2A, PIN1, WAC, RAB31, NET1, ZNF737, PAK1, RAD51, ZC3H12A, SKIC8, MYO1E, SGSM2, PFKFB2, ST6GAL1, RTN3, RAMP3, SIRT7, PDP1, PDE2A, RGS14, SMYD1, SORBS1, OR5V1, SGMS2, ZNRF1, TELO2

Column: peerj-13-20467-s006.xlsx-c5_go_v2023_2_Hs_symbols-Unnamed_1136
Genes (96): PALB2, SNAP25, NCSTN, SCYGR6, RAB11FIP2, S1PR1, THOC1, WDTC1, NR5A1, ZNF74, SLC25A13, SV2A, STRADA, ST8SIA1, SNAI1, MYO1F, RAN, TIE1, VSTM4, MVK, OR5W2, SOX17, PFKL, ZBTB24, RUFY3, RTN4, SAA1, PER2, TEN1, STK3, PBX3, SIX4, PPT1, P2RX1, NEURL1, RAD51C, PITX2, ZBTB17, NANOS2, PRRX1, RFK, TRIM62, PTDSS2, SPINK1, PDP2, SOX9, PARP9, ZNRF4, TWIST1, RAB8B, SNTA1, RAC1, OVOL2, PDE4A, PI3, UBAP1L, SEC13, SMAD7, PLK4, STK38, SLC5A8, PIK3IP1, TSC2, SLC6A20, ZNF444, SPIC, PNN, ZEB2, TFAP2B, TJP2, UBQLN2, TIMP3, SGTA, SPACA9, P2RX7, ZFP36L1, PAQR3, PIGR, P3H1, ORC1, NPAS2, NEURL3, SGPL1, POLR2A, SEC16B, UBQLN4, WBP4, RAB32, RHBDL3, PRMT1, PSMG2, TBC1D4, ZFYVE27, TMEM11, RGS16, SLAMF1

Column: peerj-13-20467-s006.xlsx-c5_go_v2023_2_Hs_symbols-Unnamed_1137
Genes (98): PI4KA, STAMBP, UBB, PFKM, P2RY1, SEC14L1, ZNF445, SPAG17, PRMT5, NEUROD4, PARK7, PTEN, ZP3, TGFA, PEX5, ZBTB25, PLPP3, PACSIN1, RAB29, PNP, PARG, SEC22A, RAB33A, TBC1D5, PDE4B, SH3BGRL, RABEP1, P2RX6, SLAMF8, SV2B, ZMYND8, ZBTB18, TJP3, PATL1, RUNX1, TIPARP, WFS1, OR6A2, RAC2, PITX3, SCYGR7, S1PR5, THY1, PCARE, STXBP4, SPZ1, SLC25A14, SIX5, UBQLN4, NPAS3, TXK, SAMHD1, RHOBTB3, TMEM120A, SLF1, STAT3, SPG11, RFPL1, TRAT1, NANOS3, NRIP1, PTCRA, PIK3R2, WDR12, ORC4, SPON2, PIH1D1, TIMP4, WARS1, RTN4R, TRIM64, PDPN, UBXN1, RGS17, NEUROD1, SGTB, SNAPIN, STK4, ZMIZ1, PSD, PRDX1, RAD52, SOX9, TENT2, SPAG9, NDST1, ZNF106, TSG101, SLC6A3, RANBP17, SMARCA2, SNAI2, MYO1G, POLR2B, MYH3, NEUROD2, ZNF740, OXTR

Column: peerj-13-20467-s006.xlsx-c5_go_v2023_2_Hs_symbols-Unnamed_1138
Genes (97): PACSIN2, TENT4A, STAT1, SPHK2, SNCA, ZNF446, TMEM120B, ZMYND8, PF4, TRIM64B, WARS2, RUNX2, NPAS4, SRA1, SEH1L, P3H1, RGCC, SEC22B, UBXN4, SKIL, PARK7, NDST2, PIM3, NAV3, PARL, NF1, PODXL, ZNF268, SUGT1, PIK3CA, PFN1, SNW1, STK11, RAB7B, PIK3AP1, PDE4D, TIA1, STOX1, PDPR, TBC1D7, PRMT6, RHPN1, SALL1, NFAM1, SLC12A2, SLC25A15, NSG1, P2RX3, SH3GLB1, WDR3, SMARCA4, SPATC1L, ZNF592, UBC, PTEN, RGS18, PCDH15, PLXNB2, UCHL5, PTGDS, SHFL, TSLP, PJVK, TLR9, P2RY10, RAC3, PSEN1, PATL2, POLR2C, SPP1, RANBP2, SLC6A4, NEXMIF, TIPARP, RAF1, SPAG5, RABEP2, SPAM1, RUSC1, TGFB1, STRADA, SCYGR8, PRDX2, TYK2, SARM1, WNT10B, SV2C, MYO1H, SLF2, TJP1, ZBTB26, MYH4, OSGIN2, ZBTB38, ZNF746, OR6B1, RAB33B

Column: peerj-13-20467-s006.xlsx-c5_go_v2023_2_Hs_symbols-Unnamed_1139
Genes (93): ZNF750, PIK3C2G, SLC25A46, NDST3, RANBP3, SPATA18, SUN1, PDGFRA, NFATC3, UBXN7, TSPO, P2RX4, PARP1, STAT3, P3H4, PTGFR, SVOP, TLK2, SMARCA5, PTCH1, RABGEF1, PIN1, PGF, TLR3, TRIM64C, S1PR2, P2RY12, ZNF449, PODXL2, OR6B2, TMC1, RIPK2, NSG2, PLA2G10, NEXN, SQSTM1, RUNX3, PTGES, WDR36, NBAS, SRCAP, RAB34, MYO3A, SLX4, PACSIN3, STK4, SLC6A5, ZNF212, MYH6, UBE2D3, RACGAP1, PIK3CB, SASH1, PROC, SNCB, SPINK1, RALB, PDC, SEC22C, RGS19, NPM2, RACK1, PFN2, PATZ1, STRADA, TYROBP, TGFB2, SOCS1, SLC25A16, SHMT1, ZNF304, ZBTB49, PDSS1, SELENOS, WASF2, SPAG6, POLR2D, NF2, TBC1D8, TENT4B, SPDYA, RGL1, TIE1, ULK1, SLC19A1, ZBTB32, SAMD14, OVOL1, TMEM126A, STRADB, WNT11, SH3TC2, PRDX3

Column: peerj-13-20467-s006.xlsx-c5_go_v2023_2_Hs_symbols-Unnamed_1140
Genes (92): PBK, SPAG8, RAB36, SREBF1, SEC23A, SOCS2, SHMT2, TRIM65, WDR43, NR0B1, TMED2, RANBP3L, SPTBN4, NBDY, SHH, TEP1, RLIM, PTEN, UPF1, TSPYL2, NFATC4, NDST4, PLA2G3, MYH7, SUN2, PIK3CD, POLR2E, PTGES2, MYO3B, RAMAC, P2RX7, SLC26A5, PRDX4, ZNF45, PHB1, U2AF2, SNCG, PDCL, P2RY6, UBXN8, PINK1, PGF, ZBTB33, PIK3C3, WDPCP, PARP10, P4HB, SARM1, P3H4, STOX1, SMAD1, SLC6A6, ZBTB7B, SAMD14, TMEM126B, SVOPL, STAT5A, WNT4, RAC1, RGL3, UBR4, SPHK1, STRADB, TIFAB, TMEM106B, SLC19A2, RGS2, NSMF, TGFB3, SBNO2, RAET1E, SEMA6A, POLDIP2, TBC1D8B, PARD6A, SDC4, PROM1, PDGFRB, ZNF296, RUVBL1, SLC25A17, RAE1, NF1, ZNF580, PTGIS, PAX2, SMARCC2, STRIT1, OR6B3, SRC, PDSS2, SPOP

Column: peerj-13-20467-s006.xlsx-c5_go_v2023_2_Hs_symbols-Unnamed_1141
Genes (94): PAX3, SLC25A18, PDZD8, SCARA3, PARK7, TBC1D9, PAF1, PHF10, WNT5A, SEC23B, PMVK, SPOPL, PBLD, SAMD4A, SPINK1, NF2, SLC22A14, RAC2, TMEM100, TTBK1, SRI, SNPH, PIK3R1, RAMACL, SPAG9, UBXN6, PDE1B, SRD5A1, PIK3CD, NT5E, PARP16, RGS20, RGL4, STAT5B, TGFBI, TRIM68, RMND5A, PIP4K2A, OR6C1, TIGIT, RAB37, UBR5, WDR19, SIRT3, PABIR1, STUB1, PTGS2, NFE2L2, PROX1, PGR, TAP1, ZBTB7C, MYO5A, PRDX5, POLR2F, TMEM129, STX4, WDR46, SATB2, SREBF2, ZNF451, RUVBL2, POSTN, MYH8, STRADA, SEC13, PLAA, PDIK1L, PTK2, SIAH3, ZNF75D, SOCS3, SERPINB3, USP10, ZNF335, TMEM135, NDUFA1, SMARCE1, P2RY1, SLC6A7, RANBP6, TMEFF2, ZNF609, NCBP1, P2RY8, NR0B2, SUSD2, PTGES3, ZBTB34, RAET1G, SMAD2, SLC8B1, UCHL1, RAF1

Column: peerj-13-20467-s006.xlsx-c5_go_v2023_2_Hs_symbols-Unnamed_1142
Genes (94): STAU2, NCBP2, ZNF703, SLC25A19, RAC3, PARP2, SKIC2, SREBF1, TERF1, PIK3R2, SLIT1, SVIL, RMND5B, WT1, UFD1, MYO5B, TAP2, TMEM132A, PRDX6, SPSB1, PNCK, PTH, NDUFA10, TBC1D9B, NR1D1, RGP1, WDR48, SNX14, SEH1L, WDR74, PTK2B, PTGIS, ZNF365, POLR2G, STRADB, PHOX2B, PDE4A, NTRK1, PAF1, PHEX, RXRA, SERPINE1, NFATC2, RAB38, RANBP9, ZNF76, RALA, PAX5, SIL1, SMAD3, PCID2, PPARA, SCARF1, STAC, PRTG, PIP4K2B, UEVLD, SEC23IP, RGS21, PAFAH1B1, SCARB2, PIK3CG, ZBTB37, SPN, OR6C2, UCN, ZNF454, P2RY11, USP30, RANGAP1, SMCHD1, PLAG1, ZC3H12A, SRF, STYXL1, TGFBR1, TTC36, TMEM147, NFKB1, SARM1, SEC24A, TIMP1, SOCS5, SLC6A8, PDK1, SPAST, HEMK2, PECR, TRIM7, TMEM204, PARL, SLC22A16, TMEM100, STXBP5

Column: peerj-13-20467-s006.xlsx-c5_go_v2023_2_Hs_symbols-Unnamed_1143
Genes (96): STUB1, SERPINE2, WNK1, RGS3, OR6C3, PARP3, PAFAH1B2, NAAA, NCBP3, WDR75, NDUFA11, UFL1, SPRED1, TRIM77, RXRB, RAPGEF2, TLE3, SLC25A2, SPSB2, STXBP5L, STAC2, ZEB1, TMEM14A, TMEM107, NR1D2, SLC25A31, RAB39A, PDE6A, PNKP, TMEM168, RAN, SMG6, SMAD4, RANGRF, PDCD10, RAET1E, STK11, NFE2L2, PIP4K2C, ZBTB38, SCARF1, PHF24, ZNF761, RNF10, PIM3, SOD2, MYO5C, PRUNE1, ZP3, SRSF2, ULK2, SUV39H1, SCAMP1, NTRK2, SKIC3, PPARD, ZNF460, TMEM215, SOD1, PAFAH1B1, SEC24A, PAGR1, ZNF804A, SCGB1A1, PTK2, TBCK, PIK3R1, SPATA17, PTGR1, PAX6, SRF, SIRT4, PLEC, PEMT, PRIMA1, TERF2, NFKBIA, TTN, SLC6A9, WTIP, USP36, SYCE1, RGS1, SLIT2, SEC24B, TCIRG1, TGFBR2, P2RY12, PTK6, UHMK1, NFKB2, PIBF1, POLR2H, SELENOS, PASK, PDK2

Column: peerj-13-20467-s006.xlsx-c5_go_v2023_2_Hs_symbols-Unnamed_1144
Genes (95): SIRT6, SPRED2, STX5, SLC25A20, ZNF461, UNC93B1, TMEM231, WDR83, SEC24C, TMEM14B, ZBTB39, SMAD5, MYO6, RAB39B, PTGR2, TGFBR3, AFG2A, STK24, SORL1, TLR2, UGT1A1, SKIC8, PIK3R6, RANBP1, NFKBIZ, VMA12, PRXL2A, PDK3, PPFIA1, RGS4, PRKAA1, RAP1GDS1, OR6C4, SYCE1L, PKHD1, STAC3, POMK, PTK7, UNC13A, PINK1, SRY, NCKAP1L, RGS10, TWF1, PAFAH1B3, SLC26A3, SMO, RAP1B, PAX8, SESN1, PAIP2, RAPSN, SPSB3, NUCKS1, NR1H2, USP44, SCAMP5, PDCD4, SRI, PERP, NDUFA12, SVBP, PIAS4, STYX, TERF2IP, SORBS2, RAET1G, SCLT1, P2RY2, ZPR1, NFKBIA, SLC7A1, SCIMP, PAGR1, PLEKHG4, PIK3CA, SLIT3, TMEM132E, NADK, ZNF763, SEC24B, WNK4, PDE6B, PARP4, TRIM8, ZEB2, TCAF1, RNF103, SEPTIN2, TIMM10B, PTK2B, NGFR, WWC1, POLR2I, RYK

Column: peerj-13-20467-s006.xlsx-c5_go_v2023_2_Hs_symbols-Unnamed_1145
Genes (93): TMEM135, PAK4, PLEKHG4B, P2RY4, ZNF765, SORCS2, STC1, NHERF1, RAB3B, SLC26A6, NUCLEOLIN, NFKBIB, SLC25A21, SS18, NUDC, PIKFYVE, TMEM65, RAP2A, SEC24C, SLBP, MYO7A, ZNF467, TCF3, PAK1, UPF3A, USP6NL, PICK1, S100A1, SCN11A, RARA, WWC2, SLK, PDE6C, NADK2, SCGN, PAX9, PIP, NDUFA13, PIK3CD, PDK4, SEPTIN6, SVIP, PTMA, RGS5, PLA2G10, TRIML1, SMAD6, SSH1, PCK2, ZFAT, TLR3, RNF11, OR6C6, TMEM259, RGS11, STK25, AFG2B, PDCD6, UGT1A10, RAP1GDS1, SDCBP, TMEM14C, SLC7A11, NGB, SIRT7, SMTNL1, PRKAA2, POLR2J, TGM2, SUMO1, PTN, SPRY1, UNC13B, WNT1, TIMM17A, PPARG, PARP6, NR1H3, SESN2, TERT, SEC24D, PSEN1, PPFIA2, ZBTB4, SOX10, STYXL1, TXN, PET100, PTGR3, RAET1L, RANBP10, SPSB4, SYCE2

Column: peerj-13-20467-s006.xlsx-c5_go_v2023_2_Hs_symbols-Unnamed_1146
Genes (94): PLAT, SEPTIN7, PTGS1, P2RY6, PDE6D, PARP8, TRIML2, OR6C65, PSG9, TMEM67, TMIGD2, SEC14L1, MYO7B, PRKACA, RAG1, PAXBP1, SS18L1, PARD3, SUZ12, ZBTB41, PANX1, RARRES2, PIWIL4, WNT11, STC2, SMURF2, UPF3B, SEC31A, NHLH2, SYCE3, NDUFA2, THBS1, SIX2, WWC3, PIM3, TLR4, SLC25A22, SSTR1, POLR2J2, SESN3, RANBP9, PDPK1, PIM2, TYRO3, SPATA7, S100A10, PAK2, SCN10A, PLK5, UGT1A3, RGS14, ZFHX3, SWAP70, SLURP1, SLC26A8, SOX11, RAB3GAP1, ZNF766, SPRY2, TIMM17B, ZNF468, PDE10A, SPA17, RAPGEF3, RNF111, NUDT15, SLC7A13, NR1H4, PTPDC1, UNC13C, SMAD7, PPFIBP1, RGS6, PTMS, PPARGC1B, USP7, RASA1, SLC16A12, TMEM231, STMN2, TESPA1, NDFIP1, PET117, SCN1B, SQSTM1, PCLO, SEC24D, NFKBID, NGF, SUMO2, PIK3CG, NADSYN1, WRAP53, TCF7L2

Column: peerj-13-20467-s006.xlsx-c5_go_v2023_2_Hs_symbols-Unnamed_1147
Genes (93): PRKCA, SSTR2, OR6C68, PKD2, PCM1, PLAU, NR1I2, RAPGEF4, ZBTB43, PARK7, SLC17A9, NINJ1, MYO9A, PLP1, SVBP, SLC25A23, NUGGC, S1PR1, SEPTIN9, SEC31A, RAB40A, NFKBIL1, TIMM22, STEAP1, POLR2J3, XAB2, RGS16, SYCP1, RGS7, RASA1, PAXIP1, NDUFA3, TCIM, UBASH3B, RAG2, PDE6G, PTPA, RANGRF, SYAP1, SEC31B, SMAD3, PIK3R1, UVRAG, SLC7A5, SMAD9, NAGK, PARD3B, SMYD1, WWP1, SUV39H1, SSB, USO1, PPIA, TSLP, PPEF2, TLR6, PDE11A, PTPN11, PEX11B, TMEM38B, SS18L2, SFRP1, TMEM9, TNF, SCRIB, UGT1A4, UQCC2, RASIP1, SPATC1, PIN1, SPRY3, WNT2, PDXK, RNF114, PARP9, SPAST, PTBP1, ZNF770, SCN2A, TET1, SOX12, PJA2, THBS2, NDFIP2, ZNF469, SELE, PADI2, SLC19A1, PTGS2, NGFR, ZFP62, SLC2A1, STX3

Column: peerj-13-20467-s006.xlsx-c5_go_v2023_2_Hs_symbols-Unnamed_1148
Genes (92): RAPSN, PKHD1, RARA, RASGRF1, SLC2A14, UGT1A5, SVIP, PLPP3, SLC7A7, PARPBP, SSBP3, NIPBL, PINK1, PRKCD, ZFP64, NDUFA5, S1PR2, PDE6H, USP16, SELENOK, PAGR1, SPRY4, USP8, TLR8, NR1I3, PARD6A, PDE2A, TMEM59L, PCNT, PEAK1, NFKBIZ, RGS7BP, TMF1, PLAUR, PIK3R6, PTBP3, SYK, SEC61A1, TSPAN32, PTPMT1, ST14, TMEM160, ZNF470, PARP1, RNF115, NDRG2, PPM1F, TNFAIP2, SPATA7, STEAP2, TEX10, SMAD7, OR6C70, PPIA, PEX5, WWP2, SPATC1L, STX4, PTPN23, PBX1, SEC31B, ZBTB45, THBS3, SOX13, ZNF772, SCRT1, TCL1A, SCN2B, RGS2, SMARCA1, VASP, SLC25A24, SMYD2, RAP1GDS1, NAGS, SFRP2, WNT2B, RAB40C, OGG1, UBE2K, PLA2G10, SLC1A1, NHERF1, SYCP2, MYO9B, SSTR3, SWAP70, XPO1, RB1, TIMM23, SERP1, POLR2K

Column: peerj-13-20467-s006.xlsx-c5_go_v2023_2_Hs_symbols-Unnamed_1149
Genes (93): RARG, PEBP1, TSPAN6, PAWR, VAT1, RASL11B, SCRT2, RNF121, PLA2G1B, TIMM23B, STXBP4, RGS6, SMIM22, UCHL1, ZBTB46, PFDN2, PTCH1, SELE, RGS8, PARP14, SNAI1, OR6C74, PTPN9, NHLH2, SLC25A10, PBX2, PARP2, WWTR1, SEC61A2, SPG11, SYCP2L, RBBP4, TNFAIP3, PPP1CA, PPIP5K1, WNT3A, SPTBN4, SELENON, SLC25A25, RAP2A, NISCH, USP21, UGT1A6, PTPN1, XPO5, STAMBPL1, OGT, POLR2L, PKN1, SYDE1, S1PR3, NAIP, RASSF9, TMEM79, PTPN11, PAK1, TAB1, PRKD1, SFRP4, NR2C1, PLCG1, NFX1, SSX1, ZNF471, SLC38A1, PCSK1, SYAP1, SMARCA2, TFDP1, PDE8B, PIP5K1C, TLX2, STEAP3, TMTC3, VAC14, PARD6B, THBS4, PDE3A, PIM1, SERPINB1, N4BP2, TMEM168, SOX15, RAB41, SLC1A2, ZNF773, PLPPR4, SCN8A, SPDL1, SLC7A8, ZFPM1, NDUFA6, TCL1B

Column: peerj-13-20467-s006.xlsx-c5_go_v2023_2_Hs_symbols-Unnamed_1150
Genes (95): RAB43, PKDCC, PLA2G2A, TMEM119, SMO, SARS1, TFDP2, STAB2, ZNF774, VDAC1, SFRP5, TTC4, TMUB1, ST18, PLCL2, RGS7, XCL1, SLC38A2, TMIGD1, SGO1, SCYL1, SQSTM1, USP50, TAB2, SLC25A13, SOX17, SLC25A1, PFDN4, RARRES2, PRKN, RGS9, PEX1, PAK2, RNF122, WNT4, THSD7A, NIBAN2, ZFPM2, OPRK1, PKD1, NDUFA7, PCSK9, PLPPR5, SYK, SPG7, ZNF473, TIMM29, PTPN2, NKD1, PDYN, PBX3, REEP1, TNFRSF12A, POLR2M, SYDE2, PPIP5K2, NR2C2, PTCH2, UGT1A7, PAX2, TMEM170A, OR6C75, SNAI2, SELENOS, VAMP1, STAP1, RAPGEF3, PATZ1, PDE3B, NAMPT, PKNOX1, PTPN22, SEC61B, NINJ1, TCP1, NFKB1, PTPRD, ZBTB48, RBM22, RBM5, XRCC5, UCN, SLC25A26, PARD6G, SYCP3, SLC7A9, SPECC1, NAA80, SMARCA4, STEAP4, PARP9, STYXL1, SEPTIN1, SCRIB, PPP1CB

Column: peerj-13-20467-s006.xlsx-c5_go_v2023_2_Hs_symbols-Unnamed_1151
Genes (94): PAX6, TNFRSF1A, REEP2, TIMM8B, PALM, SUZ12, NADK, STIM1, UNC119, SYNCRIP, SART1, STAT1, SRC, VAMP2, ZFX, PLEK, SEPTIN2, RNF123, TMEM131L, RASA1, SPOCK1, SYNGAP1, NR2E1, RGS8, UGT1A8, SYF2, PAXIP1, SCYL2, WNT5A, PTPRN2, PBXIP1, TMOD1, PTPRF, TTLL12, PDZD7, YBX1, NKX2-1, PPM1E, RBM4, PLS1, PLA2G2F, XRCC5, VAMP3, SMOC2, ZNF479, PGAM5, SEMA3A, SLC8A2, SMARCA5, SPECC1L, SLC25A14, TMEM176B, RGS9BP, RBMX, PDCD10, THY1, PKD2, SLC38A3, PBX4, CRIPTO, STAM, NANP, NISCH, PTEN, NKG7, PEX6, NDUFA8, PPP1R12A, SLC25A27, RASAL3, PLA2G10, PDE4A, TFIP11, SOX2, TMUB2, NFKBIL1, SEC61G, SNAI3, ZBTB49, POLR3A, SGO2, ZNF776, SGK3, VIL1, OR6C76, OPRL1, RAB6A, SCRN1, PKM, SLC25A15, PTPN6, TADA2A, PARP3, PRODH

Column: peerj-13-20467-s006.xlsx-c5_go_v2023_2_Hs_symbols-Unnamed_1152
Genes (94): PDCD5, STAM2, PALS1, VDR, TNF, TACC1, PTPRG, NADK2, SPEF1, RHO, PDE4D, PXMP4, TMC1, NANS, STAT2, RBMX2, SLC25A2, SEPTIN4, PKP2, PLA2G5, RASGRP1, SYF2, SLC4A2, PENK, STIM2, RGS9, RBP4, TMEM177, POLR3B, VAMP3, SPTA1, SLC25A28, SMARCAD1, PARP9, SLC25A16, PLEKHA1, SEC62, PFAS, SEMA4C, SNCA, OR6F1, URI1, NHLRC1, ZNF780A, RNF125, SMPD3, TNFRSF1B, SCYL3, SH2B2, PPM1F, PLA2G1B, PLXNA1, STAT3, NR2F6, PTPRC, TMPRSS11F, TAB1, SASH1, SLC9A1, TUBB, ZBTB5, UGT1A9, RBM14, YJU2, PBRM1, PTGR3, SRCIN1, PGR, NKIRAS2, REG1A, SDCBP, NKX2-5, NKX2-3, RAB6B, PLA2G12B, XRCC6, TEK, TMEM176A, PBXIP1, VILL, TIE1, PPP2CA, NDUFA9, TFPT, SOX4, OPRM1, ZFY, PCID2, PRODH2, ZNF48, TADA2B, SH2B3, WNT6, PAXX

Column: peerj-13-20467-s006.xlsx-c5_go_v2023_2_Hs_symbols-Unnamed_1153
Genes (95): PTPRZ1, OR51E2, PPP1R14A, SEMA7A, YJU2B, PEX5, SOX5, SEC63, PBX2, TMC2, NR3C1, PPP2R1A, RHOA, STAT5A, RIC8A, PKP4, RNF126, TAB2, RDX, PAPPA, NKX6-1, RCC1, TMEM176B, QKI, SEPTIN5, PBK, PLA2G3, SRMS, TNC, NHLRC3, TGS1, PFKFB1, SLC25A20, OR6J1, TAGAP, PTGS2, PDE5A, VEGFA, SDK1, NAPEPLD, WNT7A, PLA2G2A, TMEM18, STAT3, SLC25A29, VAMP4, POLR3C, SPTBN1, RAB6C, UGT2A1, PLA2G6, PLXNA2, YAF2, ZBTB6, SLC6A4, TIFAB, ZNF480, NDUFAB1, PGRMC1, SLC9A2, PCK2, SPEF2, PDCD6IP, SDC2, TELO2, VPS11, SLC25A32, NADSYN1, NKX2-6, PAX6, NLRC3, UVRAG, TNFSF12, STBD1, TADA3, PRR5L, SNW1, SYK, PTPRM, ZGLP1, ZNF780B, SMURF2, SASH3, REG3A, SMARCB1, SHANK2, RBSN, PLG, TACC2, SH2D1A, TUBB4B, TNFAIP1, RASSF2, PCBD1, STIMATE

Column: peerj-13-20467-s006.xlsx-c5_go_v2023_2_Hs_symbols-Unnamed_1154
Genes (93): SLC9A3, PGAP1, SDK2, PTH, RNF128, SMARCC1, RCC2, TACC3, TMEM178A, UGT2A2, SPTBN4, PLA2G10, POLR3D, PRTFDC1, TENM1, TAF1, YAP1, STAT4, SNX6, OR6K2, THEMIS, PAQR7, ZIC1, VAMP5, SDC4, NAGK, PPP1R14B, PPP3CA, SPICE1, RDX, PAXIP1, NR3C2, SNAI1, SENP3, TANK, SRPK1, PTPRO, WNT7B, RAB38, PCGF1, TNMD, PDCD10, SH3BP1, ZBTB7A, TJP1, ZC3H14, PCBD2, PLA2G6, SEL1L, PDE4B, TNFAIP3, PDE6G, NAPRT, TMC3, PTRH2, RELN, SLC25A24, TMEM186, NKX3-1, STK39, SOX6, PFKFB2, SEPTIN8, SLC27A2, PBRM1, SHB, OSBP, SYNE1, TNF, PLAA, VPS13C, TUSC2, STT3B, NLRC4, STAT5B, PLXNA3, RASSF5, SLC25A3, ZNF782, PGS1, SAV1, RHOC, VIM, RIC8B, PLIN5, RAB6D, SLC9A8, REPS2, NDUFB1, NLRP12, PLA2G4A, ZNF483, VCP

Column: peerj-13-20467-s006.xlsx-c5_go_v2023_2_Hs_symbols-Unnamed_1155
Genes (92): TERF2, TANK, ZBTB7B, STAT6, PRDX2, NAIP, RNF13, REN, TLR2, OR6K3, VAMP7, SERINC3, NDUFB10, PDE6H, RFLNA, RHOA, PDCD4, TACR1, PTPRS, SH3BP4, UGT2B10, PTHLH, PBK, TMEM53, NLRC3, OSBPL7, RHOG, VIP, NLRC5, SORBS3, PLAAT3, TAF7, SHFL, PDE4D, SERPINE1, POLR3E, SPTBN5, PLXNA4, NARS1, NKX3-2, RIMS2, SOX8, STUB1, PHB1, PHF24, RCN3, SEMA3A, PCGF2, PRXL2C, PTTG1IP, PLA2G3, PPP1R14C, TAF1, SCIN, ZIC3, PCBP1, VEGFA, ZC3H18, RB1, STOM, THOC1, TNFRSF19, SRPK2, TAOK1, TNFRSF1B, SEL1L2, TXK, TNN, PLK2, PFKFB3, NR4A1, PLAA, SLC25A30, STAT5A, SLC2A13, SNAI2, ZNF784, WNT9B, YBX3, VPS13D, PLA2R1, ZNF484, SMARCC2, RAB7A, SLC9A4, PAQR8, SLC9B1, NME8, TMEM201, SDCCAG8, TMC4, SPIN1

Column: peerj-13-20467-s006.xlsx-c5_go_v2023_2_Hs_symbols-Unnamed_1156
Genes (92): RFLNB, RD3, ZCCHC17, VAMP8, STC1, NR4A2, NLRP12, TMC5, SHROOM1, VEGFB, SDK1, PSAP, PPP1R14D, SOX9, ZBTB7C, PTPRZ1, ZNF485, RIC1, SLC30A5, PCLAF, PREX1, RAB7B, TNFSF12, ZNF786, NLRP1, SFRP4, RIT2, SLC9B2, SPOUT1, PLXNA3, STX5, PARK7, PBRM1, PCBP2, TMEM98, PHB2, TAPT1, PXT1, SELENOI, PLA2G4A, NOD2, TMEM223, TAOK2, STRIT1, NARS1, SEMA3F, PCK1, PLXNB1, POLR3F, THOC2, VPS35, SMARCD1, RARRES2, SNCA, SLC25A31, RHOC, RNF130, STAT5B, TNNC1, NARS2, TANK, OR6K6, TAOK1, SH3RF1, NDUFB11, PDCL, TNFRSF1A, PDE8B, PHOX2B, WT1, RER1, SRC, TAF10, TLR3, PFKFB4, UGT2B11, PLAAT4, SERPINB2, SRPK3, SLC9A5, OSBPL8, PDE8A, TYK2, ZMIZ1, YEATS2, PLAC8, PTK2, SCX, NLRC4, TERF2IP, SOX1, RBCK1

Column: peerj-13-20467-s006.xlsx-c5_go_v2023_2_Hs_symbols-Unnamed_1157
Genes (94): TERT, SELENOK, YWHAQ, TNFSF11, RAB8A, RNF133, TBC1D24, VAPA, TLX2, ZNF486, SDK2, STAT6, PSEN1, PMEPA1, SLC25A32, SHROOM2, TMC6, RBM14, STK25, PCGF5, PLA2G6, PIAS1, PARP1, RETN, SP1, UGT2B15, NLRP1, TYRO3, PRICKLE1, NR4A3, RDX, NDUFB2, PBX1, PYCARD, PCNA, THOC3, NLRP2B, SLC9A8, PPP1R15B, PLCG2, ROCK1, PTK2B, PLXNB2, SOX10, SFT2D1, PDGFB, PUM2, SOD2, TAOK2, STYX, TOLLIP, SRCIN1, TNNI1, SMARCD2, SEMA4B, PLAC8, NLRP10, OR6M1, TMEM242, STAT2, SEMA3A, TAOK3, ASPNAT, SPPL2B, PLCB1, VPS72, PDGFA, SUMO1, RIPK2, ZBTB8A, NODAL, ZCCHC8, SH3RF2, PHYKPL, OSER1, VEGFC, PFKL, TMSB4X, WWTR1, NARS2, SLC30A8, RIC3, TAOK1, POLR3G, PDE6G, PCLAF, VPS4B, RBP1, SLC9C1, ZMIZ2, TAF1L, ZNF789, RGCC, SERPINB3

Column: peerj-13-20467-s006.xlsx-c5_go_v2023_2_Hs_symbols-Unnamed_1158
Genes (94): YWHAZ, QRICH2, SELENON, RICTOR, NLRP11, RNF139, PAX2, PTPN1, SURF1, STOX1, TBC1D8, VSIR, SLC46A1, RGS14, RIPK3, NOG, ZBTB9, ROCK2, UGT2B17, SLC9B2, PDGFRB, TYROBP, NDUFB3, REEP1, VEGFD, RBP2, PTN, TOM1L1, RAB9A, ZMYND8, PYCR1, TNMD, SORL1, PLAG1, STK39, XBP1, TNF, NR5A1, PLAT, RETNLB, SLC25A33, OR6N1, TAF2, NAXD, PCOLCE, NLRP3, STK10, SLC25A4, OSR1, SP7, TMC7, SRD5A1, TESC, PICALM, SPRY2, TAOK3, TMEM33, PPP1R9B, PDGFB, TBC1D1, PRKAR1A, SHROOM3, SUFU, ZNF487, VMA21, SEMA4C, ZCRB1, PCNA, TAOK2, PLXNB3, PCID2, PFKM, RBM15, PI4K2A, THOC5, SHANK2, TM4SF1, SOX11, SEC24B, PLCB2, NAT10, SMARCD3, POLQ, SERPINB4, TNNI3, PLD4, WAPL, ZNF790, SEMA3B, PDE6H, SFT2D2, POLR3GL, NLRP12, SLCO4C1

Column: peerj-13-20467-s006.xlsx-c5_go_v2023_2_Hs_symbols-Unnamed_1159
Genes (94): RBP3, SHANK3, TBC1D10A, RIMS1, NLRP2, NLRP12, POLR3H, OTC, SEMA3C, NR5A2, STOX2, OR6N2, PLCB3, NOS3, UBA7, STK11, VSTM2A, SLCO1A2, UGT2B28, TACR2, RAB10, PDPK1, PRKCA, SPAG9, ZNF792, ZFP36, PAX6, SELENOS, SERPINB9, STRA8, VNN1, PPP2CA, YY1, PLXNC1, SOX14, NDUFB4, PCK1, SPTAN1, PDE8A, REEP2, PLCB1, SECISBP2, PLEKHM2, THOC6, TMC8, ZC3H8, TOLLIP, RABAC1, PI4KB, SOX12, SLIRP, PDGFC, PTPN11, TMEM38A, SFT2D3, FASTKD4, PIEZO2, RGMA, ZNF107, XDH, SLC25A36, RNF14, SEMA4F, SLC25A46, RORB, TMED2, NAV2, NLRP6, TNNT2, TFDP1, PTPN22, SHROOM4, SLC5A6, SRD5A2, QARS1, SMARCE1, TAOK1, PFKP, WAS, TOPORS, SUMO1, TAOK3, RBM47, TNFAIP3, RGS4, PCOLCE2, NAXE, PCSK9, PCLAF, RIPOR2, PPARA, VPS25, PLAT, ZNF490

Column: peerj-13-20467-s006.xlsx-c5_go_v2023_2_Hs_symbols-Unnamed_1160
Genes (93): PLG, SOX9, PDCD10, PLCB4, TAOK2, NOSTRIN, SUB1, TMCO1, VOPP1, UGT2B4, SEPTIN1, STK16, PLAU, UBD, PLXND1, NAV3, RHOA, TOMM70, OR6P1, NLRP13, PRKCD, PIGR, SUMO2, PIF1, PLCG1, SEMA3D, SEMA3A, RABEPK, SOX13, TOR1A, RHEX, SHH, NLRP2B, ZNF793, TBX1, TMEM38B, VTN, PDX1, TBC1D7, RLN2, PFN1, SLC25A37, SPDEF, NCEH1, ZFP36L1, SERPINC1, NR6A1, QRICH1, ZNF112, TFRC, RBP4, PDGFD, PDE9A, OTOP1, PPP2R1A, RNF144A, SLIT2, TBC1D10B, PAX8, PPARD, STX4, ZCWPW1, PTPN3, SRGAP2, THOC7, RPGRIP1L, TCAF1, VTCN1, SHTN1, NLRP7, WASF1, NDUFB5, SLC7A11, SLC25A5, PDE12, PCSK9, TARBP2, SFTPA1, YAP1, PTPN2, TMEM100, REP15, ZNF491, RIOK3, SMC2, PCM1, SLCO1B1, SPTBN5, SELENOT, POLR3K, TNFAIP6, RAB11A, ZBED2

Column: peerj-13-20467-s006.xlsx-c5_go_v2023_2_Hs_symbols-Unnamed_1161
Genes (93): PPP2R5A, SERINC1, PLPP6, TP53INP2, RPH3AL, RC3H1, PDGFB, PIP, THRAP3, ZBED6, YIPF6, NLRP3, NRIP1, PGD, SLCO1B3, SOX14, RNF34, SLIT3, RIPK1, ZEB1, RDH10, SUFU, TMEM182, WASF2, POLRMT, SLC9D1, PDGFA, NLRX1, PMP22, ZNF492, RABGAP1L, NDUFB6, SIMC1, PDGFRA, PUM1, PTPN6, SHISA2, SMC3, PIGBOS1, SEMA3B, PLCG2, WARS1, ZBTB35, STXBP4, RHOB, VPS11, NLRP14, RACK1, TCAF2, PDCD4, SMPD1, PDE6G, TBX2, SLC25A6, RNF144B, TIPE2, NOTCH1, SPEN, OTUD5, SEPTIN11, RAB11FIP3, SRA1, PPARG, ZNF8, TGFB1, ZFP36L2, SLC25A38, TBK1, PAX9, TAOK3, SRSF10, PLCD1, TP53, PLCB1, NAXD, PRKCE, PDZK1, SEMA3E, NCOA2, UBE2K, STK17A, OR6Q1, RIC3, SERPINE1, SP1, TMEM43, SFTPD, TBC1D10C, TARDBP, UGT2B7, SUPV3L1, REST, PCNA

Column: peerj-13-20467-s006.xlsx-c5_go_v2023_2_Hs_symbols-Unnamed_1162
Genes (95): PITPNA, ZEB2, RRH, POP1, UGT3A1, ZNF493, RDH11, PLSCR1, POMGNT2, RHOBTB1, STK17B, ZMAT2, OVCA2, PDLIM1, THRB, PPEF2, PTPRC, PBLD, UBE2L6, NOX1, NDOR1, TP73, VPS13A, NME1, RNF146, TBC1D24, SMCR8, TBX20, SGIP1, ROBO1, NDUFB7, SOX15, PLCL1, TMEM215, SLCO1C1, SEMA3C, TPP1, RAB13, YJEFN3, PDGFB, OR6S1, SRPRB, PEA15, TAS1R2, SUPT20H, SLX4, NLRP2, TP63, RIPK2, TBC1D12, ZNF805, SP100, PPP2R5B, NRL, SVIP, RAC1, SERP1, SLC25A39, PGK1, RFTN1, TGFB2, WASHC1, PCNP, RC3H2, PDCD6, TMED10, PUM2, SLC30A2, SEMA3F, ZBTB1, SULT1A3, PIN4, SMPD2, PDGFRB, RIMBP3, TMEM53, PDGFA, TCIRG1, NCOR1, RAD21, TNFRSF11B, SHISA3, SEPTIN2, NMB, PRKCQ, SSH1, WASF3, PLCE1, SERPINE2, SIN3A, SPHK1, ZNF143, WBP2, PLCG1, TBX1

Column: peerj-13-20467-s006.xlsx-c5_go_v2023_2_Hs_symbols-Unnamed_1163
Genes (93): SLCO2A1, SHISA6, TRAF2, SNAI1, OR6T1, SLC35D3, PRKCZ, RDH12, SYNCRIP, RCOR1, RS1, SIRT2, TNFRSF13B, TP73, PDGFC, WDR5, WDFY2, SPAG9, PLCG1, SERP2, NMBR, RNF148, TBC1D13, NPHP4, WHR1, RIMBP3B, PGK2, SSNA1, SEPTIN3, POP4, UGT3A2, PER1, PLCG2, PDGFD, SGSM2, SERPINF2, TBC1D7, TAS2R13, PLCL2, RAB17, TMF1, NDUFA13, ZFAT, PJA2, ZNF808, PPP2R5D, PDGFB, SPI1, PCK1, ZNF496, TMEM65, TCN1, ROCK1, POSTN, ZBTB10, SLC25A4, SEMA3D, ZNF148, RAD23A, PDX1, SS18, RAD9A, PXDN, TMEM109, PDK2, NSD1, RFX3, PPIA, OXR1, TIMELESS, SMAD1, SEMA3G, PCNT, VPS13B, PINK1, UBE2N, ZMAT5, SMPD3, NDUFB8, NME2, TCF7L2, ZC3H12A, TGFBR2, SULT1A4, PTPRD, SUPT20HL1, PLSCR3, TBX3, NCOR2, SOX18, RHOBTB2, NLRP2B, TPM1

Column: peerj-13-20467-s006.xlsx-c5_go_v2023_2_Hs_symbols-Unnamed_1164
Genes (90): PPP3CB, ZFHX2, PLEKHA4, RAF1, NDUFB9, NDP, SOX2, SPARC, PGS1, PCK2, PER2, SLCO2B1, SGSM3, SEPTIN4, PLSCR4, SERPING1, WDR81, TMIGD2, RHOC, STK24, SYVN1, TBX5, SLC35F6, TMEM70, UBE2W, ZEB1, TRAF4, SYAP1, SEMA3E, PPIF, TPP1, PEG3, PDGFD, TNFRSF14, SPINT1, ZBTB12, NSD2, NDUFS2, ULK1, SMPD4, RIMBP3C, PRKD2, TINF2, OXTR, SIAH2, TCIM, PINX1, VPS13C, PTPRQ, RNF149, TBCE, SSTR1, REG3G, SMAD4, SUPT20HL2, POP5, RFX6, RAB1A, NLRP3, PDPK1, TRAF3IP2, SKA1, SEMA4A, ZNF622, POTEE, WDR77, ZNF81, RXFP1, SNAI2, TBC1D14, ZNF497, TBK1, SLC25A40, ZNF175, PLCG2, TGM2, TCN2, NMI, TMEM120A, PDCD2L, PJVK, RDH13, SSNA1, SEZ6L, ROCK2, PDGFRA, NR2E1, PXDNL, PLEK, OR6V1

Column: peerj-13-20467-s006.xlsx-c5_go_v2023_2_Hs_symbols-Unnamed_1165
Genes (93): WASHC1, ZNF827, SESN1, PFKFB2, PCNA, TMOD1, ZNF500, SMAD5, NLRP4, WHRN, SLC51B, SPATA13, PLK2, TIPIN, TESC, RIPK1, SEZ6L2, UNC93B1, TBX2, SIGIRR, PPM1A, NDUFA1, NME3, PELP1, SOHLH1, NMNAT2, SEMA4B, TMEM120B, TAF1, PDIA2, RDH14, TMEM97, TPRN, RELA, TCL1A, TREX1, NDUFC1, WDR91, SPIRE1, SEPTIN5, SH3BP1, TNFRSF1A, THBS1, P2RX1, SLCO3A1, SSX2IP, SOX3, UBL7, PISD, TRAF7, SKA2, NR2F2, RAG1, SSTR2, PHGDH, PLCH1, TBC1D15, POTEF, TCF7L2, SLC25A41, STK25, PTPRS, ZNF813, PMAIP1, ZBTB14, PDCD6IP, NSD3, TBX1, PDX1, RNF150, PYCARD, PKD1L3, PDGFRA, OR6X1, RXFP2, ZFHX3, RAB21, RGPD1, ROR1, PPP4R1, VPS16, SMPDL3A, ZNF197, POP7, SUPT3H, RHOD, RAP1GAP, PLEKHM1, PRKG1, SEMA3F, SYBU, NDUFV1, ZFP36L1

Column: peerj-13-20467-s006.xlsx-c5_go_v2023_2_Hs_symbols-Unnamed_1166
Genes (94): OR6Y1, PPM1B, SEPTIN6, RIPK2, TAF15, SPRY1, ZNF501, PML, PLP1, NDUFA10, TRIP11, TMEM144, SSTR3, PTPRZ1, TNFRSF1B, PLG, SIN3A, TMPO, SYT1, RAB23, PER1, ZNF830, NME5, SMARCA2, TCL1B, RGPD2, POTEE, SEMA4C, WNT10A, PDIA3, TBC1D16, ZFHX4, NR4A1, TBX20, PDE3A, P2RX2, NDUFC2, RXFP3, SOHLH2, SH3BP4, SLC66A2, PITRM1, PRAG1, PFKL, STAG1, SPHK1, PYM1, THY1, PKD2L1, NOCT, RHOF, TMOD2, RFTN1, SESN2, PEBP1, TCF25, SKA3, NLRP5, RDH16, TRADD, UPK3A, ROR2, TLE1, WASHC2A, UBQLN1, TREM2, SLCO4C1, PCSK1, VPS18, ZFPM2, PDGFRB, SLC25A42, PDZK1, PLCH2, SUPT7L, PHKG1, RNF112, SOX30, STK26, RNF166, ZNF208, NSFL1C, NEK1, SMPDL3B, WEE2, POTEI, ZBTB16, SEMA3G, RAMP2, PRKX, RAPSN, ZNF814, TCIRG1, TF

Column: peerj-13-20467-s006.xlsx-c5_go_v2023_2_Hs_symbols-Unnamed_1167
Genes (94): VPS25, TMX2, NSL1, PRLR, STAG2, POLR3A, SEMA4D, SLITRK1, RASGRP1, PELI1, SNCA, WNK3, NME6, PPM1N, SESN3, POTEF, SINHCAF, SEMA4A, SPI1, ROS1, P2RX3, RNF167, SLC25A43, PER2, TIAM1, WASHC2C, SOX4, ZFP1, NOD2, TNFRSF21, USE1, PFKM, PDIA4, ZIC3, SH3GL1, PRDX3, SEPTIN8, PLPP6, SLAIN1, TMOD3, RXFP4, NR4A2, RGPD3, TCL1A, TRHDE, PLCL1, SYT10, RHOG, PDE4DIP, TLE3, PDIA3, NLRP6, IFT54, RAPGEF2, ZNHIT3, TSC1, OR7A10, RIT2, ZBTB17, ZNF212, TFR2, POTEJ, PCSK6, PURB, RDH5, UFD1, QDPR, PLPP3, SFTPA1, SOX1, TAF9, SPTBN4, PKHD1L1, ZNF816, NDUFA11, RNF135, PIWIL4, PHKG2, NDUFS1, NEK10, STK3, TMEM150C, ZNF502, SMARCC1, TBC1D17, RAB25, WNT11, CRIPTO, TACC1, PELO, TCIM, RGCC, SSTR4, SLC9A1

Column: peerj-13-20467-s006.xlsx-c5_go_v2023_2_Hs_symbols-Unnamed_1168
Genes (94): WNT16, SORL1, PRDX4, NDUFS2, TADA1, PF4, TMOD4, TMX4, ZNF506, SPINT2, ZNHIT6, ZNF821, PPP1R10, RAB29, RAPSN, S1PR1, STAP1, ZNF219, ZMIZ1, RNF4, SFTPA2, POTEI, RNF168, PLPPR4, WNT1, TBC1D19, RHOH, PDGFB, PI4K2A, PLS1, NR4A3, USP17L2, PELP1, PRNP, RHBDD3, ZFP14, TRAF6, PFN2, PUS7, TRIB1, NLRP7, PDPK1, RPL11, TARDBP, SYT11, OR7A17, TEK, SEMA4B, SLIT1, WASHC3, RLN1, SSTR5, STK32A, SLC25A44, SOX6, NOG, PCSK9, PELI2, NSMCE1, TCL1A, TSC2, PLCB1, TMEM165, SLITRK3, RDH8, SOX10, SH3GL2, SLAIN2, RASIP1, SMC1A, PLCL2, P2RX4, SETD2, SERPINE2, TDRD12, PKM, SRC, SEMA4F, TFRC, NDUFA12, RGPD4, VPS26A, TNFSF18, PDIA6, NMNAT1, NEK11, POLR3B, QPRT, TLE4, TIAM2, ZBTB18, CRIPTO, SIRPA, ULBP1

Column: peerj-13-20467-s006.xlsx-c5_go_v2023_2_Hs_symbols-Unnamed_1169
Genes (91): NMT1, NDUFA13, PGAP1, PFKM, SEMA4C, NDUFS3, RHOJ, RASSF2, SEZ6, TRIB2, USP19, TADA2A, ULBP2, SOX11, PDK1, STARD9, PDX1, STAT1, TRIM16, ZNF224, SLU7, SMC1B, S1PR2, ZFP2, RPL23, SLC25A45, TCL1B, P2RX5, POLR3C, TICAM1, RNF175, PDCD4, PI4K2B, SEMA4G, SIRT1, WNT3, PLCB2, TDRD9, TELO2, WNT3A, SYT12, PLEKHM1, TEK, ZRSR2, WASHC4, ZNF510, SH3GL3, RLN2, NEK2, PWP1, PRPH2, RAB34, PDGFRB, SRF, QSOX1, POU3F1, SPN, TBC1D2, RARA, SOX4, SMO, TNF, SETD4, VPS28, SOX7, ZNF829, RHBDF2, RGPD5, STK32B, TSPAN12, PRKAA1, NSMCE2, NLRP8, NOL3, TNKS, REST, NRCAM, PPP1R15A, TMEM175, PER1, ZNF304, TG, TNFSF4, TBL1X, PLA2G2A, ZBTB2, PMCH, SFTPB, SLC1A4, PLXNA1, POTEJ

Column: peerj-13-20467-s006.xlsx-c5_go_v2023_2_Hs_symbols-Unnamed_1170
Genes (89): TBC1D20, PLN, SETD6, NEK3, TRIB3, TOPBP1, SRPX2, RAB21, RHOQ, PPP1R15B, NNT, S1PR3, WASHC5, PDS5A, TNMD, RAB12, NOS2, ZNF83, STAU1, RPL5, SP1, PI4KA, NDUFS4, PDCD5, SYT13, ULBP3, POLR3D, TMEM184A, SEMA5A, STK32C, TBL1XR1, ZNF511, SEMA4D, NDUFA2, VAMP7, RLN3, PGR, TADA2B, PRSS2, TSPAN18, PDK2, PRKAA2, ZFP28, SOX8, THY1, PLA2G4A, OR7A5, VPS29, SIRT2, RETSAT, POU3F2, ZNF358, TICAM2, TRIM28, PLEC, RHEX, P2RX6, TENM1, CRIPTO, PES1, SLC2A1, TDRKH, ZBTB20, PEA15, SMPD2, PEX5L, TNFAIP2, TNKS2, WNT5A, RNF180, SPNS2, RGPD6, RARB, SLC25A47, SH2D5, SMAD3, NSMCE3, RAB35, ZNF225, SH3KBP1, SFTPC, NRG3, WNT3A, SOX12, PHB2, RBFOX1, SMC2, NLRP9, PLXNA2

Column: peerj-13-20467-s006.xlsx-c5_go_v2023_2_Hs_symbols-Unnamed_1171
Genes (90): TEK, PEX1, RARG, VPS33A, RHOA, VAPA, SETMAR, TMEM184B, TELO2, SHH, SLC39A2, POLR3E, ZNF226, TNMD, PI4KB, SOX9, TBC1D21, PDS5B, STAU2, PRKAB1, PLSCR3, PDK3, RFT1, SPOCK2, WDPCP, PELI1, SMC3, PLXNA3, SEMA4F, RAB19, ZBTB21, NLRX1, STK33, PICALM, TENM2, SH3GL1, RGPD8, PLK2, RELCH, TRIM13, TTN, SRRT, NRP1, TNFAIP3, SIRT3, TNNT1, PMP22, PPP2CA, SFTPD, NSMCE4A, OR7C1, RND1, WNT5A, PHB1, ZFP3, ZNF835, PLA2G4B, SYT15, TADA3, PDCD6, SNAP25, SEMA5B, POU4F1, NOTCH1, WNT9B, SOX13, SLC25A48, NDUFA3, S1PR4, PPCDC, PRTG, RAB7B, NDUFS5, TENT4A, NOA1, NEK4, RNF185, P2RX7, RPS2, TLR9, RHOT1, RAB3A, SMG1, TPR, ZNF512, SPCS1, TIE1, FASTKD4, UMOD, TRIM71
